Paper: PMC7910482
Source: Rummagene, which extracts columns of genes from supplementary tables. Genes are given as human symbols even where the study used another organism, and not in the table's order.

Column: 41467_2021_21612_MOESM3_ESM.xlsx-Sheet1-Unnamed_1
Caption: of the koalas, their diagnoses and the tissues used are provided in Supplementary Table **1**  Supplementary Data 1
Genes (521): SLC22A23, CUBN, IGSF9, KCNH8, MIDN, KDM3A, PPFIBP1, SAMD4A, QTMAN, SLC15A5, MACROD2, IL15, NUP93, SNX29, PKD2L1, UNC5D, SOBP, TIMP3, GPT2, RETNLB, SPIN1, CMC1, GULP1, MMS22L, MTHFD1L, COL4A5, SMPD1, RBMS3, USP30, RNF8, ICOS, PDE9A, LPP, LMX1B, UNC5CL, TXLNB, CATSPERD, PCCA, MRPL48, LINGO2, ACTR1B, CXXC5, STEAP1, E2F8, HUWE1, CCNJL, TEX2, NEK6, ARID5B, PRNP, BCORL1, PMVK, PRPSAP1, NFYC, SCNN1B, LRRC32, SCAPER, FOXH1, RIPOR3, GPSM1, NKAIN1, SLC29A1, LONP2, LARGE1, ASTN2, DLG5, ADAR, TASOR, CDK6, RASGRP3, CTH, TMEM117, SHC4, CDH12, IQSEC1, RYR3, ST6GALNAC2, RFXAP, FILIP1, KDM4C, MCF2L2, COLEC11, TSPOAP1, ING2, APOA4, MYO1H, ARHGAP15, ADRB2, CIITA, SNX1, CELF4, RASA4B, OSBPL6, SCIMP, SLC8A1, AHI1, MCTP2, C4BPA, INO80D, ADORA3, PCDH7, LRRC2, HDX, COA8, ZBTB7A, CNTNAP2, RGS6, MUSK, SLC37A3, FARP2, SH3GL2, TMPRSS7, EIF3H, VWC2, SLCO5A1, PLCG2, CDKL3, DNER, ATXN1, KCTD6, IREB2, EFNB2, PPP1CC, TIAM2, ARNT2, SOX14, RAD51B, PPCDC, PSORS1C2, EGF, APOBEC2, EPHB1, IKZF1, ALPK2, YAF2, HSPA9, LGR5, DNAH1, PITPNM3, ABCD2, MYL3, FAM110B, LSM6, MGAT4D, ZDHHC14, RFFL, LNPEP, CMA1, MGAT4C, WNT2, BRAF, TBL2, MPST, CHST8, PLB1, CCDC90B, CLYBL, GALNT17, API5, SORD, HMBOX1, MTA3, MORC1, ZFAT, MYC, PTPRJ, GPRC5B, SPOCK1, ZNF704, IRF2, CEND1, CYRIB, SYNGAP1, LAMA2, UBE3C, CD47, ABCB10, ADAMTS16, KPNA4, ABCB11, TGFBR3, MAP4K4, RDH10, CTSO, NKAIN3, ITPRIP, SPATA13, RASSF2, CBLN4, ERBB4, MYO9A, ITPK1, RYR2, ZC3H8, IQCK, MSRA, EGLN3, DES, PARD3B, SH3BP4, PKD1L2, IL6R, GPR35, LRP1B, DYNC2H1, TMEM225, SMPD3, TTL, SAV1, SLC16A3, TRAF4, DCDC2C, AMER3, SLC13A1, CDC23, UTRN, PCM1, SPHK1, FGF7, HDC, TGDS, C1QL4, CHCHD3, RIMS1, ACY1, SPRED2, ATP10B, CHD9, NAV2, PABPC1, GPR153, CBFA2T3, TMEM108, DNAH14, CCHCR1, JAKMIP1, NIT2, SERPINE3, AICDA, SNX25, RSPO3, TRAPPC12, CELA3B, PPP2R2B, MYO5A, COMMD1, PRCC, FMNL1, PSAP, GBE1, NR3C1, CCDC25, KCNIP4, GCLC, UBAC2, NOA1, PCSK2, ASXL2, TRIO, FRMD4A, LARP1, RBM47, NCOA3, DEXI, KLHL28, ITGB5, CCDC3, BLOC1S5, NFATC2, OTUD7A, SATB1, TSPAN9, ATP8A2, VRK1, FYCO1, SELL, SH3KBP1, SLC39A11, GNA15, SCD, FGF14, SLC7A11, KRT13, CAST, CDH4, BNIP2, LSAMP, RGS7, PXDNL, PSKH2, SERPINB5, TAX1BP1, DST, CNGB3, RUSC2, PSMC4, LYPD6B, RUNX1, NOXA1, CCNI, GPR68, THSD4, PTER, NCALD, CHRM3, CD8A, CFAP47, PIK3R1, GREB1, TEN1, TENM4, OTULINL, IL1RAPL1, KIAA0040, NAPG, NYAP2, MAST4, RASGRF2, NEGR1, SEC61G, LHFPL2, ESYT3, RBMX2, MCUB, CTNNBL1, TTPA, LHPP, FRMD1, CDHR4, SRGAP2, EXOC6, XPNPEP2, FHIT, LMCD1, SLC10A7, ZZEF1, MGRN1, AK7, DMRTA1, MMUT, CBFA2T2, MEIS2, ME1, EVA1C, PPA2, FAM107B, ASAP3, LINGO1, S1PR1, ARHGAP26, RAB3IL1, RCAN2, SIX6, BIN1, TRIM47, PPP2R3B, RELN, FSTL1, STAP1, CMSS1, TRIM29, EEIG2, PKNOX2, XPR1, LMF1, PRKX, WDR82, CREG2, FNTB, FSTL4, TFAM, LYPLA1, SPATA17, CTTNBP2, KIF26B, NPAS3, PCF11, UBE2V2, EPHX2, WDR70, ANKRD29, RANGRF, TCF4, SMAD6, VSTM2L, UBE3D, ZBTB7C, DIAPH2, BCLAF1, ST6GAL2, CCND3, C1GALT1, PPP1R1C, ALLC, PDSS2, MOB1A, POGZ, LCLAT1, LRP4, CHMP4B, DCLK2, PIP4K2A, TAOK1, MYT1L, SEMA5B, GAB2, HMCN1, ZBED3, KY, MZT1, KCNMA1, TP73, STK17A, NOL10, SMAD5, CTNNA3, GPC5, GPC6, KIRREL1, NECTIN3, MTSS1, SUSD1, TMT1A, ANXA11, CSPG4, LIPC, TMEM65, ANKUB1, C1QL3, GCH1, GTF2F2, SLC7A8, SLC35G1, CACNA1C, MAN1B1, FAM20C, USP13, BEND3, MBNL1, FRMPD1, METTL24, COBL, DAD1, MSH2, TGM2, CFDP1, XYLT1, ONECUT2, CBX5, PDE11A, TIAL1, GPR132, FLT4, FBXO11, LMO2, PODNL1, ATP10A, GRIK2, RNF216, CDH1, SNTG2, COL25A1, KCNN3, NMI, APP, WDR72, RNASEH2B, PTCHD1, MND1, PRKCH, TTC7B, BCL2, LMNTD1, TMEM121, FSD2, CDH8, SGCA, M1AP, SDC2, ZBTB6, SH3RF3, TDO2, NTMT2, PID1, PLA2G10, RALYL, HHAT, ADAMTS17, MYL1, ANKRD44, TNFAIP8, PARP8, MYLIP, PLCD1, ADTRP, PDP2, LIN52, EML4, ANTXR1, SCARB2, MALRD1, MYB, RASA1, UHRF1, NOMO2, PITPNA, RFC5, LRRK1, ADK, CEP170, LSM7, EXOC2, HSD17B14, PRKCA, RETREG1, CASQ2, FLI1, FBLN7, TAFA2, SCG3, CDK17

Column: 41467_2021_21612_MOESM3_ESM.xlsx-Sheet1-Unnamed_27
Caption: of the koalas, their diagnoses and the tissues used are provided in Supplementary Table **1**  Supplementary Data 1
Genes (54): PTPRJ, ANXA11, RYR3, ING2, TEN1, LMO2, SLC29A1, DIAPH2, MBNL1, BCL2, CDK6, MYB, MSH2, AICDA, FHIT, TNFAIP8, IRF2, GPC5, RUNX1, SELL, EXOC2, SCARB2, BIN1, AHI1, ONECUT2, LRP1B, MTA3, CCND3, EML4, CCHCR1, CIITA, CD8A, FMNL1, PTER, PRKCA, SCAPER, CDKL3, COMMD1, CBFA2T3, SMAD5, ICOS, RFXAP, PIK3R1, SATB1, CD47, LPP, EIF3H, TP73, MYC, IL15, EGLN3, FBXO11, ZDHHC14, RAB3IL1

Column: 41467_2021_21612_MOESM3_ESM.xlsx-Sheet1-Unnamed_28
Caption: of the koalas, their diagnoses and the tissues used are provided in Supplementary Table **1**  Supplementary Data 1
Genes (103): TGM2, PDE11A, FMNL1, PLCD1, FGF7, JAKMIP1, PRCC, PDSS2, GPR68, RGS7, TRIO, FAM107B, SCNN1B, GAB2, FHIT, BCORL1, VRK1, CNTNAP2, PIP4K2A, RASGRF2, ZBTB7A, PSAP, SNX29, RASA1, MYB, TP73, CXXC5, CBFA2T3, MSH2, NCOA3, AHI1, LMF1, ZDHHC14, GPC5, ZC3H8, PIK3R1, LMO2, MTA3, SAV1, TTL, ING2, WNT2, RSPO3, SLC22A23, EGF, TRAF4, FLI1, PPP1CC, EML4, BCL2, DST, SHC4, SERPINB5, PCM1, TIMP3, ABCB10, SLC16A3, NR3C1, BRAF, LNPEP, LPP, SATB1, MYC, GREB1, FBXO11, PPFIBP1, CIITA, CDK6, CCND3, ERBB4, ARHGAP26, KDM3A, ADRB2, SH3GL2, BCLAF1, RASSF2, RUNX1, BIN1, ASXL2, FGF14, CSPG4, MYO5A, ARID5B, KDM4C, PABPC1, M1AP, TSPOAP1, FLT4, RAD51B, APOBEC2, LRP1B, STEAP1, HSPA9, PTPRJ, NFATC2, ASTN2, ANKRD44, RNF216, WDR82, SEMA5B, CUBN, SLC29A1, CHD9

Column: 41467_2021_21612_MOESM3_ESM.xlsx-Sheet1-Unnamed_29
Caption: of the koalas, their diagnoses and the tissues used are provided in Supplementary Table **1**  Supplementary Data 1
Genes (22): CHD9, PIK3R1, LAMA2, TRIO, IREB2, MYC, ARID5B, TAOK1, MYB, IRF2, BCLAF1, CAST, TCF4, CIITA, LNPEP, RUNX1, BRAF, NUP93, PABPC1, RASA1, FBXO11, ARHGAP26

Column: 41467_2021_21612_MOESM3_ESM.xlsx-Sheet1-Unnamed_30
Caption: of the koalas, their diagnoses and the tissues used are provided in Supplementary Table **1**  Supplementary Data 1
Genes (94): CHRM3, DST, MORC1, EML4, ERBB4, ANTXR1, CBX5, CHD9, PABPC1, PKNOX2, COL4A5, ZZEF1, BRAF, RYR2, FLT4, RUSC2, PARD3B, UBE3C, DYNC2H1, WNT2, PCCA, PRKCA, SNTG2, ARHGAP15, CASQ2, MSH2, GRIK2, COL25A1, SLC8A1, KY, TRIO, DLG5, SELL, CACNA1C, DNER, PCSK2, KCNMA1, ASXL2, CCDC90B, CTNNA3, ASTN2, NAV2, BCLAF1, LAMA2, PIK3R1, GPC5, LRP1B, RBM47, HUWE1, BCL2, TMEM121, EPHB1, RUNX1, E2F8, IRF2, EGF, CDH4, KCNIP4, SH3BP4, CUBN, ARHGAP26, UTRN, RASA1, ANKRD44, PXDNL, NCOA3, RGS6, TTPA, ABCD2, CNTNAP2, TENM4, MYT1L, ATP10A, ABCB11, CCND3, MYC, HMCN1, ST6GAL2, MYO5A, KCNN3, SOBP, CDH12, RYR3, MUSK, CNGB3, RGS7, ATXN1, ATP10B, RELN, CSPG4, MMUT, LRP4, RASGRF2, RALYL

Column: 41467_2021_21612_MOESM3_ESM.xlsx-Sheet1-Unnamed_31
Caption: of the koalas, their diagnoses and the tissues used are provided in Supplementary Table **1**  Supplementary Data 1
Genes (54): ADAMTS16, CUBN, TENM4, TRIO, KCNMA1, RELN, ASTN2, PKD1L2, FRMPD1, BCLAF1, GREB1, DNAH14, BRAF, CHD9, KIF26B, SEMA5B, SLC8A1, ERBB4, MYO9A, PIK3R1, LAMA2, HMCN1, CACNA1C, EPHB1, CNTNAP2, FLT4, DNAH1, MYT1L, DYNC2H1, ATP10B, DST, CDH8, RIMS1, RYR3, LRP1B, UTRN, MORC1, ATP10A, BCORL1, KCNH8, CDH12, GRIK2, AMER3, ALPK2, MAST4, ZZEF1, HUWE1, PXDNL, UNC5D, RYR2, COL4A5, LRRK1, TIAM2, NAV2
